Source: Rummagene, which extracts columns of genes from supplementary tables. Genes are given as human symbols even where the study used another organism, and not in the table's order.

Genes (15): ANPEP, CD22, CD24, CD33, CD34, CD38, CD81, CD9, CEACAM6, CRLF2, CSPG4, FUT4, IL3RA, MME, PTPRC
Column: genes-13-01374.nxml--Antigen
Caption: the source literature did not state otherwise, >20% expression was noted as “+” in **Table 2**  Immunophenotypic features of studied genetic subtypesCD10CD66cNG2TSLPRCD123CD9CD38CD45CD20CD24CD22CD13cIgMCD15CD33TdTCD81CD34

Paper: PMC9407579
